Paper: PMC10659623
Gene lists read by software from the paper's tables and supplementary files (Rummagene). Names were converted to human gene symbols, whatever the organism studied; row order is not kept.

Column: medi-102-e36190-s002.docx-0-Gene
Genes (8): BSG ETV4 EZH2 GAPDH NQO1 PBK PLK1 SPP1

Column: medi-102-e36190-s001.docx-0-Gene_Symbol
Genes (384): ABHD2 ABHD4 ABL1 ACTG1 ADAMTSL1 ADCY10 AFP AKT1 AKT2 AKT3 ANGPTL2 ANGPTL4 ANKRD13C ANXA2 ANXA5 APOBEC3G AR ARHGDIA ARHGDIB ARHGEF7 ATF4 BAD BAG1 BAG4 BAK1 BAX BCAR1 BCL2 BCL2L1 BCL2L11 BCL2L15 BCL2L2 BDNF BID BIN1 BIRC3 BIRC5 BMF BMP6 BNIP3 BNIP3L BRAF BRCA2 BRMS1 BSG BST2 BUB1 BUB3 CALR CASP10 CASP2 CASP3 CASP6 CASP8 CASP9 CAV1 CBL CCAR2 CCDC178 CCDC80 CCN1 CCN2 CCN6 CCND1 CCR7 CD151 CD24 CD36 CD44 CD63 CDC25C CDCP1 CDH1 CDH2 CDH3 CDK1 CDK11A CDK11B CDKN1A CDKN1B CDKN2A CDKN3 CEACAM1 CEACAM3 CEACAM4 CEACAM5 CEACAM6 CEBPB CEMIP CFLAR CHEK2 CLDN1 CLU COL13A1 COL4A2 CPEB2 CPT1A CRIPTO CRYAB CRYBA1 CSK CSNK2A1 CSPG4 CTBP1 CTNNB1 CTNND1 CTTN CXCL12 CXCL8 CXCR4 CYCS DAP3 DAPK1 DAPK2 DLG1 DOCK1 DYNLL2 E2F1 EDA2R EDAR EDIL3 EEF1A1 EEF2K EGF EGFR EIF2AK3 ELANE ELK1 ENDOG EPHA2 EPHB6 ERBB2 ETV4 EZH2 EZR F10 F3 FADD FAS FASLG FASN FBLIM1 FER FGF2 FN1 FOXC2 FOXO3 GDF2 GLI2 GLO1 GLUD1 GNE GRHL2 HAVCR2 HGF HIF1A HK2 HMCN1 HMGA1 HMOX1 HRAS HRC HSP90B1 HTRA1 IFI27 IGF1 IGF1R IKBKG IL17A IL6 ILK INHBB IQGAP1 IRF6 ITGA2 ITGA3 ITGA4 ITGA5 ITGA6 ITGA8 ITGAV ITGB1 ITGB3 ITGB4 ITGB5 ITPRIP KDM3A KDR KL KLF12 KRAS LAMA3 LAMB3 LAMC2 LATS1 LDHA LGALS1 LGALS3 LMO3 LPAR1 LRP1 LTB4R2 LTF MAD2L1 MAP2K1 MAP2K2 MAP3K1 MAP3K7 MAPK1 MAPK11 MAPK3 MAPK8 MAVS MCL1 MDM2 MET MGAT5 MMP11 MMP13 MMP2 MMP9 MNX1 MSLN MTA1 MTDH MTOR MUC1 MYBBP1A MYC MYH9 MYO5A NAT1 NFE2L2 NOTCH1 NOTCH3 NOX4 NQO1 NRAS NTF3 NTRK1 NTRK2 NTRK3 OLFM3 PAK1 PAK2 PAK3 PAK4 PARP1 PBK PDCD4 PDCD6IP PDGFB PDGFRB PDK4 PDPK1 PHLDA2 PIK3C2B PIK3CA PIK3CB PIK3CG PIK3R1 PIK3R2 PIK3R3 PIN1 PLAT PLAU PLAUR PLG PLK1 PPARG PPP1R13B PPP2CA PPP2R1A PPP2R2D PPP2R5A PRDX4 PRKACA PRKCA PRKCI PRKCQ PRKD1 PRP4K PTEN PTGS2 PTHLH PTK2 PTK2B PTK6 PTPN1 PTPN11 PTRH2 PXN PYCARD QSOX1 RAC1 RACK1 RAD9A RAF1 RANBP9 RB1 RBFOX2 RBL2 RELA RHOA RHOB RHOC RHOG RIPK1 ROCK1 RPS6KB1 S100A4 SATB1 SCRIB SDCBP SEMA7A SERPINA1 SERPINB1 SERPINE1 SESN1 SESN2 SESN3 SETD2 SFN SFRP1 SH3GLB1 SHC1 SIK1 SIK2 SIRPA SIRT1 SIRT3 SKP2 SLC2A1 SLC39A6 SLCO1B3 SMAD4 SMAD7 SMARCE1 SNAI2 SOD2 SP1 SPIB SPINK1 SPP1 SRC STAT3 STK11 TAGLN TFDP1 TGFB1 THBS1 TIAM1 TIMP1 TLE1 TLE5 TLN1 TLR3 TNC TNFRSF10B TNFRSF12A TNFRSF1A TNFSF10 TP53 TP73 TPM1 TRAF2 TRIM31 TSC2 TSG101 TUBB3 TWIST1 UBE2C VEGFA VPS37A VTN XAF1 XIAP YAP1 YWHAZ ZBTB7A ZEB1 ZEB2 ZNF304 ZNF32
